Source: Rummagene, which extracts columns of genes from supplementary tables. Genes are given as human symbols even where the study used another organism, and not in the table's order.

Genes (197): CCNDBP1, NRBF2, GSTA3, OAZ1, EIF4G2, RPS3A, COX6C, RPS25, GDF15, SERPINB2, CLIC3, PHLDA2, TINCR, RAP1B, RPL13A, RPL27A, RPL41, SLC13A4, GREM2, ATP6V0C, RPS17, PRKCZ, HSPE1, FXYD3, ERVW-1, CGA, RPS27, RPS19, LYPD3, SKP1, EEF1G, ZNF703, RPS23, MTHFS, SIAH1, PIM3, RACK1, RPLP0, NDUFA6, RPS8, GADD45G, XAGE3, LGALS13, RPL18, RPS13, SERF2, PDLIM2, KRT18, RPL39, UBE2B, ST3GAL4, RPS27A, EDF1, S100A9, NUPR1, CEBPA, RPS2, RPL31, RPL18A, ALAS1, VCF1, SAP18, RPS14, INSL4, DAB2, CDKN1C, KMO, RPL6, RAB9A, NAGK, CEBPB, RPS6, RPLP2, ZFAND6, RPL8, SGK1, RPL17, PSMB1, H3-3B, VGLL1, RPS18, RPS28, TPT1, RPL15, RPS4X, RPS12, OVOL1, CHMP2A, RPL35A, RPS20, RPL10, NUCB2, RPS11, RPS16, FDX1, RPLP1, LGALS16, SLC25A5, FAR2, RPL30, ERVFRD-1, RPL34, RPL12, MAP1LC3A, MLLT1, RPL23A, ARID5B, KIAA0040, TBX3, KRT8, RPL7, PAPOLA, AKR1B1, HSD17B1, MAFF, SLC40A1, TDRP, UBA52, HIGD1A, YPEL5, TOP1, HSPB1, ARL4A, RPL19, EZR, CGB3, EIF1, PGF, HEXIM1, RBM42, TBPL1, MAOA, ATP6V1G1, CSTA, RPS24, EIF4A1, PSMA1, RPL9, OTUB2, CMAS, BTG1, NFYB, PHOSPHO1, HSPB8, RPL24, RAB1A, PSMD7, KRT23, UBE2A, FAU, RPS5, ATP6V1E1, RPL32, PSMC4, SIAH2, ADHFE1, PAIP2, LDHB, ATP6V1F, DNAJB9, RBM8A, NACA, RPS29, TMEM40, S100A11, RPL11, BPGM, CLTA, MOB4, PKIB, SERP1, RPL10A, SEM1, RPL21, TAX1BP1, PDCD4, S100P, ABHD5, COX7B, MAP1LC3B, BTG3, ANXA1, RAB11A, BACE2, SQSTM1, PAGE4, GABARAPL1, RPL26, CYP11A1, KYNU, RNASEK, HMGB3, RPS15A, MUC15, BZW2, ARG2, CYP19A1
Column: media-1.xlsx-Table_S2-Unnamed_18

Genes (192): SLC2A1, LIN28B, HACE1, DIPK1B, IFI16, PLXND1, NPDC1, TCIM, WWTR1, RGCC, CLDN5, MYCT1, CDH13, ADAM15, THSD1, KANK3, FCGR2B, ITM2C, MEF2C, ADGRL4, LPAR6, FAM43A, ACVRL1, APLNR, NRP1, SPARC, VAMP5, SLC38A2, MARCKSL1, RFLNB, IGFBP5, CCND1, FDPS, P2RY1, KDR, DDAH2, COL15A1, LRP6, PRXL2A, ZBTB20, STXBP6, SPTBN1, TFPI, GIMAP4, PALMD, FN1, GBP4, TSPAN18, BST2, CYYR1, TM4SF18, TMSB10, CAV2, TFPI2, ARGLU1, C1orf54, IGFBP4, VWF, COL4A2, IGF2, MAGI1, JAG1, CCDC85B, NNAT, S100A16, ARHGAP29, HES1, CAVIN2, RESF1, SH3BGRL3, NHERF2, IGFBP2, IFITM3, CLIC1, SOX7, GAP43, IGF1, ITM2B, SPTAN1, SRGN, COL4A1, HSD17B2, ZFP36, ACTB, IL32, LXN, ROBO4, NFIB, HLA-E, ICAM2, IFITM2, CLEC1A, MARCKS, EPAS1, EFNB2, RHOB, TCF4, PDGFB, MAGED2, CLEC14A, TIE1, NOTCH4, RNASE1, MYL6, MGST2, CAVIN1, FKBP1A, SOX17, RASIP1, LDB2, ADCY4, TBC1D4, SEC14L1, SOCS3, TUBA1A, GNAI2, RBP1, ZEB1, JUNB, AFAP1L1, CD93, MRI1, CRHBP, TAX1BP1, EXOC6, PLVAP, MMRN2, CDH5, IL33, GMFG, JAM3, HYAL2, CRIP2, CNN3, JAM2, SPARCL1, CD44, ID3, CD99, NT5E, TPM3, GNG11, MDK, NID1, PCDH17, CAV1, ISG15, HHEX, TJP1, SOX18, CD34, PRCP, DIPK2B, PTMA, NTS, ESAM, TNFSF10, LGALS1, CREM, LIFR, JCAD, ADGRF5, A2M, HDAC7, ITGB1, TMEM88, HLA-A, STMN1, TIMP1, SMAD1, EGFL7, GIMAP7, FABP5, RAMP2, PKN2, FLI1, KIF5B, CALM1, TMSB4X, ECSCR, VIM, TM4SF1, PECAM1, MEOX2, KLF2, AP1S2, B2M, PCSK5, WARS1, CALCRL, RAPGEF5, KL
Column: media-1.xlsx-Table_S2-Unnamed_19

Genes (197): KRT18, FOSB, EFEMP1, ERP29, TENM3, GOLGA4, HNRNPA2B1, CCNL1, SLC26A2, HSP90AB1, CAPN1, P4HB, GPC1, GPAA1, MT-ND6, LGALS3BP, ACADVL, TMEM59, SLC39A1, GPBP1, DDOST, DEGS1, SLC27A2, FUS, BSG, SLC19A1, CTSV, SPINT1, IER2, PRKDC, MT-ND4L, N4BP2L2, DSC2, DAG1, PARP1, SRSF7, ACSS1, ITGB1, CENPF, SF1, RPN2, MT-ATP6, PRRC2C, APP, MT-ND3, SLC3A2, KCNN4, UTRN, PAGE4, HSPD1, SLC38A1, GGH, EGFR, ARID3A, CSF2RA, PERP, CANX, ISM2, NFE2L3, CD46, CPVL, MT-CO1, SLC43A2, MT-ND4, CLDN4, TMBIM6, TAF1D, SFPQ, SPINT2, KTN1, MT-ND1, CCDC47, DUSP9, HACD3, VCP, IGDCC3, TINAGL1, HNRNPU, GRN, SLC22A11, ATP5F1B, HSPA8, DPP4, GOLGB1, ERGIC3, EXTL2, WSB1, PHLDA2, CTSC, CCR7, ITGAV, IQGAP1, FOS, TLE4, SRSF2, SRSF5, SON, MT-ND2, AGL, TMED9, PEG3, DDX46, VWA1, BCAM, PSAP, ANXA2, LAMC1, LARGE2, MT-ND5, HEXB, XRCC6, CD151, LRP2, KRT7, PDIA3, FBN2, FBLN1, DDX5, LAMB1, SH2D4A, ADAMTSL4, LSR, FUCA1, CTSL, MT-CO3, HSPA5, CDH1, KRT8, SYNE2, DLG5, MMP14, ITIH5, SIGLEC6, COX6A1, TFDP2, TUFM, CLIP1, HOOK2, RBM39, DDB1, TECR, ALDH7A1, HELLS, ITGB4, LAMA5, MGST3, PEG10, PRKCSH, MT-CO2, BCAP31, PKP3, RRBP1, DSP, SPPL2A, HSP90AA1, IFI6, PNN, DSC3, HSPA9, MT-CYB, SLC52A2, CLN3, FOLR1, MET, LY6E, LMAN2, NASP, RPS21, DSG2, MESD, HSP90B1, ANXA1, SERPINF1, APLP2, CHPF, APMAP, KANK1, PDIA6, SLC39A10, SLC2A1, CLDN7, LRPAP1, ADGRG1, JUN, HACL2, TEX264, EMC10, AKAP9, KRT19, ITGA6, DNMT1, CSF3R, PDIA4, RNMT, ISYNA1, SMARCA2, CALR
Column: media-1.xlsx-Table_S2-Unnamed_20

Genes (195): LIMD2, MSN, RPS15A, ZFP36, SLC2A3, PLAC8, LAPTM5, CKLF, ODC1, CD69, CD37, MBP, HLA-C, RPL10, RPS15, APOBEC3G, LCK, RGS10, EMP3, CLEC2B, ATP5F1E, EEF1D, TAOK3, RPL29, CCDC107, HCST, RGS1, S1PR4, PRKCB, PTPN6, PRF1, LAT, AIF1, CD52, PFN1, ARHGAP15, FTL, HLA-E, ACAP1, IKZF1, TMSB4X, ARHGAP30, RPL32, CXCR4, TUBA4A, RPL21, EVI2B, CCDC85B, KLRK1, EVL, TSC22D3, STK17B, IL2RG, BBLN, PRSS57, RPL35A, FYB1, GP1BB, RPS27A, LST1, GIMAP7, RPS19, BCL11B, IFI16, TGFB1, CD96, ISG20, PLAAT4, ITGA4, SH3BGRL, FERMT3, RPL13, MTDH, MBNL1, GMFG, NOP53, PYHIN1, EIF1, RPL19, CD48, PPP1R18, FNBP1, IL32, NCOR2, CD3E, TBC1D10C, HOPX, ZBTB16, CTSW, PTPRC, LTB, JAK1, PABPC1, HLA-A, RPL28, RUNX3, UCP2, IFITM2, OCIAD2, MATK, RPL30, MYO1F, DAZAP2, WAS, ELF1, FLI1, IL7R, PLEK, SPN, UBE2L6, RIPOR2, FCER1G, RAP1B, BTG1, IKZF3, S100A4, ARHGDIB, SEPTIN6, RPS9, CST7, RPL11, KLRD1, ZFP36L2, PSMB9, DDX5, GTF3A, GZMA, KLRB1, GZMB, SH3KBP1, ICAM2, MYL12A, GATA1, NKG7, CRIP1, LSP1, SH3BGRL3, TRAF3IP3, B2M, CD3D, RPL13A, RPS6, ABRACL, RPL41, ICAM3, CYBA, EVI2A, COTL1, GZMM, TSPAN32, CORO1A, CD247, KLF2, LYL1, LCP1, CD2, SEPTIN1, IRF1, CCL5, CDC42SE2, GNLY, TLE5, PTPN7, ACTB, PSMB10, PSMB8, LIME1, CNN2, GPSM3, HLA-B, RAC2, TPM3, CD7, SRGN, TXNIP, SNRPN, CD53, WIPF1, STK4, YBX1, CD74, FMNL1, GIMAP4, ITM2A, CD27, FXYD5, PTMA, RPS4X, JUNB, DOK2, CELF2, CCL4, RASGRP2, SLA, CD44
Column: media-1.xlsx-Table_S2-Unnamed_21

Genes (198): RNASEK, GLRX, RPL13A, EFNA1, PERP, MT1E, APOC1, KCNN4, RPL23A, RPL26, ENO1, TINAGL1, HSPA8, PSENEN, RPS23, NME2, CYP19A1, RPL36, GCM1, RPS17, RPL35, ASCL2, PPIB, INSL4, RPL31, S100P, SERPINB2, B4GALT1, LSM3, RPL6, HSP90AA1, KRT8, CEBPB, BTG3, GDF15, RPL17, SEC61G, RPS19, ANXA5, CDC42SE1, RPL5, PDLIM2, SNRPB, RPL21, PSMA7, BTF3, SRI, COX4I1, XAGE3, HSPE1, EIF5A, UBC, RPL41, MUC15, RPL37A, MYL12B, SLC2A1, HLA-G, EIF4A1, RPS15A, KRTCAP2, NPM1, HLA-C, H2AZ1, TUBB, GAPDH, SPARC, FOS, MYDGF, COX6A1, FXYD5, TAGLN, HNRNPA1, KRT18, OSTC, IFITM3, COL1A1, SLC40A1, SLC16A3, CENPX, RPL35A, HSPB1, MANF, COX7B, IFI30, HSP90AB1, SRSF2, RPL37, NUCB2, EDF1, CD63, PGF, CGB3, TMED9, ARPC3, GNG5, RPS26, PAGE4, TUBA1C, HSD17B1, SIVA1, BCAP31, IFI6, MORF4L2, CLDN4, RPL11, TUBA1B, RPS6, PKM, EIF1, HMGB3, RPS3A, GGH, RPS7, KRT23, PSMA2, MRPL23, ABCA7, GPX3, COL3A1, HNRNPK, NACA, BZW2, FXYD3, AKR1B1, RPL39, ERP29, SELENOK, TIMM13, RPL22L1, C1orf56, PSMB1, MIF, CDKN1C, RPS25, RANBP1, LAIR2, LY6E, PFN1, PPIA, RPSA, ARID3A, HNRNPH1, HSPA5, RPS13, LDHA, P4HB, KRT7, RPS12, RPL27, RPL24, PLIN2, TFPI, S100A11, GADD45G, SSR4, EEF1G, TFPI2, HSPA2, RPL7, LGALS1, EEF1B2, RPL9, RPL30, ANXA1, ACTB, DNAJC3, CHCHD2, FDX1, RPL34, SSR2, RPS24, RPS27A, KRT19, CGA, STMN1, RPS4Y1, RAB11A, C12orf75, ID3, PHLDA2, ATP6V0C, FABP7, MGST3, TUBB4B, SLC22A11, KISS1, CTNNB1, RPLP0, RAN, BSG, PGAM1, MT-CO1, ACTG1, CALR, GATA3, RPS21, RPS10
Column: media-1.xlsx-Table_S2-Unnamed_22

Genes (197): PBK, CDCA3, SPC25, NUF2, H2AZ2, CCDC34, ASPM, SF1, CDC6, CALM1, ATAD2, CCDC14, MT-CO2, DHTKD1, USP1, TACC3, LSM8, RFC4, CDT1, CENPM, TUBB4B, APLP2, KIF23, HNRNPA2B1, DEPDC1, FUS, DNAJC9, SLBP, RAD51, NUCKS1, SET, HNRNPA3, LSM4, CLSPN, MT2A, MKI67, CKLF, DEK, NUSAP1, CDCA4, RRM2, UBE2S, CALM2, MT-CO3, HELLS, C21orf58, RNPS1, HMMR, LIG1, RACGAP1, CDCA5, GTSE1, EZH2, GINS2, ANLN, SRSF7, CKAP2L, RPA3, RANBP1, H1-10, MND1, HNRNPAB, FBN2, STMN1, DIAPH3, CKS1B, SNRPD1, H4C3, SRSF4, GGCT, CCNA2, IGDCC3, RRM1, PNN, DYNC2I2, MIS18BP1, NAP1L1, WEE1, PTMA, KPNB1, SMC4, KNL1, HP1BP3, RAD21, TMEM97, DTYMK, TMPO, SUPT16H, BRCA1, ZDHHC12, JUN, DUT, PCNA, PCLAF, PEG3, MCM3, CKAP2, TRA2B, CENPK, SRSF10, FBXO5, UBE2C, MZT2B, BAZ1B, KIF20B, BCAM, MT-CYB, LMNB1, PKMYT1, SIVA1, CENPU, PGP, MYBL2, BUB3, SRSF2, LMNB2, MT-ND3, KIF22, HNRNPD, YWHAH, NSD2, TYMS, TUBB, GMNN, TPX2, PCBP1, VKORC1, NOP56, MT-ND5, PSIP1, H2AZ1, ZWINT, FEN1, KIFC1, MCM7, BARD1, MT-ATP6, NCAPG, CENPX, UBE2T, RAD51AP1, ILF3, KPNA2, MT-ND4, SYNE2, MT-ND2, SMC2, RAD51C, ARGLU1, CHAF1A, HMGN2, SUZ12, SMC1A, TOP2A, HNRNPU, PAXX, DHFR, HMGB1, ATAD5, SMCHD1, CENPW, TK1, MCM10, NASP, CARHSP1, TFDP1, HNRNPDL, BIRC5, RFC3, AURKB, H1-3, PPIA, HMGB2, CENPF, CKS2, MT-ND1, HNRNPR, FANCI, CDK1, MAD2L1, RAN, ORC6, HACD3, MT-CO1, BSG, SGO1, SMC3, PRC1, TUBA1B, CENPN, H2AX, BRCA2, SRRM2, ASF1B, HSP90B1, PRKDC, ANP32B
Column: media-1.xlsx-Table_S3-Unnamed_1

Genes (192): DLG5, SAT1, SON, ITIH5, FBN2, TFDP2, MT-ND4, OST4, CD24, SELENOH, MT-ND3, NDUFB9, MZT2B, LAMC1, PHLDA2, MLLT1, SELENOP, ATP5MK, SMIM26, GTF2H5, COMT, NDUFA2, PEG3, APLP2, ERH, TGM2, TRAPPC5, HMGN3, MPHOSPH8, MEST, PAGE4, POLR2J3, SIGLEC6, ATP5MJ, BSG, SLC26A2, BRD4, UQCR10, S100A11, MT-ATP6, MICOS10, YAP1, CYSTM1, UTRN, ATP5MC1, CYB5A, SEC62, LGALS3, SERF2, NDUFS6, FBN1, NDUFS8, ADIRF, EFEMP1, PEG10, RPL37, UQCRQ, ATP5IF1, SEC61B, NDUFA12, LSM7, NUCKS1, MT-ND1, ATP5MF, FTL, APP, RPS11, CTSC, MT-ND2, TMA7, TAF1D, POLR2J, NENF, MSI2, NDUFC2, EDF1, DDB1, MT-CYB, DAG1, COX5B, DYNLL2, HSPE1, COX6A1, BANF1, TRMT112, RBM39, SNRPF, DLG1, CDH1, EID1, TIMM8B, MT-CO2, RRBP1, MT-CO1, CD46, NDUFA7, NDUFA13, LAMA5, S100A10, ATP5ME, KTN1, EGFR, KANK1, POLR2L, SLC43A2, ADAMTSL4, NDUFA3, DNMT1, ATP5F1D, ATP5MC2, FRMD4A, SRP14, SPCS1, RPL36, ATP5F1E, NDUFB4, MT-CO3, GTF2I, SEM1, MXD4, WASF2, C19orf53, OLR1, NDUFB7, NAP1L1, ATP5PF, TCEAL9, CTNNAL1, MT-ND6, KRTCAP2, CST3, PNISR, ELOB, TCAF1, ZNHIT1, COX7B, COX7C, RPLP1, MAGED1, MBNL3, S100A13, UQCR11, NSA2, MRPL41, TINAGL1, DDX17, HNRNPD, ADGRG1, RPL36AL, ATP5MG, UQCRB, NDUFB10, CSF3R, NDUFS5, WSB1, RPL39, FXYD3, TBCA, VAMP8, ARGLU1, NDUFB1, SRSF5, TENM3, COX6B1, GADD45GIP1, MCRIP2, ITGAV, IDH1, BCAM, PARP1, CRIM1, HSBP1, SMARCA2, ITGB5, MRPS21, EML4, GNG5, PET100, S100A6, N4BP2L2, UBL5, GNAS, ENY2, CLTC, LAMTOR5, NRP2, MT-ND5, ATP6V1G1, HEBP2, RPLP2, GJA1, NDUFC1
Column: media-1.xlsx-Table_S3-Unnamed_2

Genes (197): SRP14, RPS8, ATP5MK, RPS16, PRDX1, ECHS1, RPL36A, LAMTOR4, RPS27, S100A6, RPL23A, NDUFA11, ATP5IF1, ARPC3, POLR2L, MORF4L1, RPS24, RPL30, RPL37, PSMA4, FTH1, RPS2, NDUFS5, UQCR10, COX14, ATP5MC3, SNX3, ATP5MF, RPS13, RPS3, KRT7, RPL19, BTF3, ATP5PO, EEF1G, ROMO1, UQCRH, ECH1, ANXA5, ATP5MJ, GAPDH, VGLL1, RPL38, RPL13A, EIF3E, GSTP1, RPL21, BEX3, RPS14, RPS18, SELENOH, RPS7, RPL34, RPL35, FKBP3, RPL17, ATP5F1E, UQCRQ, COMMD6, POLR2G, GTF2H5, RPL35A, PEBP1, PRDX6, UQCRB, RPS15, WDR83OS, OST4, COX7C, S100A11, RPS3A, RPL27, UBL5, RPL3, RPS19, RPS23, RPL14, RPL28, RACK1, RPLP2, RPL31, RPL26, RPS11, RBIS, COXFA4, NACA, MYL12B, TRAPPC1, COX7B, UBA52, TMSB10, S100A10, RPL12, NDUFA1, RPLP0, RPL7, RPL29, CYSTM1, TOMM7, LGALS3, RPL13, MYL6, ATP5MC2, RPL6, ATP5MG, TIMM8B, SKP1, RPS6, SLC25A6, PRDX5, RPL27A, RPL23, RPL18, ATP5F1C, RPS9, PIN4, UQCR11, SNRPD2, EIF3K, RPL11, UBB, RPL41, RHOC, RPS27A, TMA7, PHLDA2, NDUFB1, CLIC3, PSMB6, RPL37A, SERF2, PSME1, RPL8, ATP5PD, RPS26, PSMA2, LDHB, EIF3G, EDF1, HIGD2A, ATP5PF, NDUFB3, COX4I1, CLTA, RPS28, COMT, FAU, RPS15A, RPL36AL, SOD1, SMAGP, NDUFS6, SLIRP, PFN1, RPL24, ELOB, RPL36, PSMA7, RPL10A, XAGE2, RPL15, RPS29, RPL39, RPS25, NDUFB7, COX6C, PAGE4, DBI, NDUFB2, RPS5, NDUFA2, RPL22, CSTA, RPSA, APRT, XAGE3, RPLP1, RPL5, RPL9, PFDN5, RPS20, PRDX2, RPS10, RPL18A, RPS4X, ESD, RPL7A, VAMP8, RPS12, RPL10, RPL32, RNF181, EEF1A1, ATP5ME, NDUFB4, COX7A2, RPS17
Column: media-1.xlsx-Table_S3-Unnamed_3

Genes (195): LAMA5, MT-ND4, CSF3R, ISYNA1, RBM39, TMEM59, ANXA2, APP, FLT1, MT-ND5, MT-CO2, MT-ND3, WSB1, MAGED1, LRP2, CSF2RA, TIMP3, DPP4, ERP29, SRSF5, KANK1, BSG, SLC26A2, CTSC, VSIR, ITM2B, IFI6, CHPF, F5, EXTL2, AAK1, BCAM, SRSF11, LRP1, MET, GSTK1, GTF2I, GLG1, HSP90B1, LRPAP1, NFE2L3, DOCK8, SLC6A4, ORMDL1, SEC62, DYNC1H1, SLC19A1, TMEM150C, PLPP3, CD59, EFEMP1, CLN3, CRIM1, FOLR1, TFRC, DDX5, NKTR, MESD, TCF25, REEP5, TPST2, CTSD, DNMT1, PAGE4, PEG10, PARP1, CEMIP2, IGDCC3, LARGE2, HEXA, ECHDC2, RASA1, NHLRC3, TENM3, MEST, MT-ND6, ITGB4, TFDP2, HSD17B1, DLG1, VWA1, HOOK2, DEGS1, TCAF1, EML4, TUSC3, SLC13A4, SYNE2, RRBP1, ITGB5, APLP2, BRD4, CALR, FBN2, SLC67A1, APMAP, FXYD3, PISD, PDIA3, EGFR, SEMA6A, SELENOP, MT-ND2, DDX17, FUCA1, MGST3, PEG3, PSAP, SOD3, OS9, SPPL2A, CLDN4, LEPROT, SLC52A1, ITIH5, MAGED2, RPN2, SPINT1, TGM2, PERP, ARL6IP5, ATP6AP2, N4BP2L2, DSP, SERPINF1, LGALS3BP, TSC22D1, MYH10, ACADVL, UTRN, GRN, AKAP9, MT-CO1, ALDH7A1, WLS, PNISR, NR4A1, MSI2, BBX, FBN1, JUN, CTSL, SMARCA2, SLC27A2, FAM3B, TECR, TMED9, NCOA3, KCNN4, SLC40A1, KDM5B, LAMC1, KTN1, ACSS1, SMAGP, ITGB1, DAG1, MORC4, INSL4, BCAP31, OLR1, CLIP1, NRP2, SLC22A11, FOSB, ITGAV, SLC43A2, CD46, TINAGL1, DLG5, ADAMTSL4, SIGLEC6, MT-ND1, SON, DDB1, MT-ATP6, MT-CYB, CD55, ATP2B1, GOLGB1, HEXB, HSPA5, IL10RB, MT-CO3, SPINT2, FOS, COLEC12, LAMP1, P4HB, LGR5, SLC2A1, ISM2, TMBIM6, FBLN1, DUSP9
Column: media-1.xlsx-Table_S3-Unnamed_4

Genes (200): C1orf122, COX4I1, PERP, UQCRC1, CCNI, C1QBP, EIF4A1, VWA1, ELOB, BCAM, UQCRFS1, NDUFB5, PSAP, LDHB, RPS9, SPINT2, ATP5F1B, COMT, GAPDH, AP2M1, PYURF, SLC2A1, COX6A1, QPRT, UBB, ISYNA1, PSMD7, YWHAB, ERGIC3, ECH1, MDH2, DDX5, SYPL1, RHOC, ARL6IP5, TGM2, PARP1, SRSF9, EIF3I, CMTM6, RPL10A, AP2S1, EFEMP1, MGST3, EIF3G, SERINC2, CD24, DUSP9, CTSC, TMEM150A, BTF3, APLP2, JUN, COMMD7, PNP, ANXA2, NFE2L3, MORC4, EIF3L, EIF3K, BSG, ADI1, DDOST, ARPC2, IFI6, EEF1A1, VGLL1, MYL12A, BCAP31, PDIA3, ITM2B, COX7A2, BEX3, LGALS3, NDUFB7, MT-CO3, ATP5F1A, MRFAP1, CALR, FDFT1, PRDX5, ATP5F1E, ATP5PO, KRT7, RPS5, FAM3B, FBLN1, SMAGP, MPP1, LCMT1, IL10RB, CTNNAL1, LMNA, CLN3, EIF3F, P4HB, B2M, MT-ND1, MCRIP2, TKT, CLTA, MT-ND2, PISD, OLR1, BRD4, ARPC1B, VDAC2, RAB31, HSPA8, MAGED1, MRPL20, PPIB, ATP5PB, PRDX2, TUFM, JTB, MT-ND3, SLC27A2, RTRAF, RPSA, PSMB7, CIRBP, TECR, MPC2, NDUFB9, MT-CYB, EEF2, SSR2, SLC25A3, ERP29, SLC22A11, VSIR, CD59, STOML2, IDH2, RPN2, HMGA1, NDUFA13, VAMP8, SLC25A5, GSTP1, EID1, ANXA5, PSMB1, ATP5MC3, TFG, RBM3, PDIA6, SPCS1, GABARAPL2, SPINT1, ENO1, ATP5MG, MT-CO1, LRPAP1, ALDH7A1, COXFA4, FUCA1, HSPD1, ATP5F1C, PEG10, PSMB6, EIF4A2, TMEM59, CST3, CNPY2, KRT18, RTN4, PRDX1, SERPINF1, PSMA7, FXYD3, KRT8, EEF1G, SNX3, TINAGL1, OAZ1, MT-ND4, PAGE4, SNX17, ECHS1, SLC25A6, PSMB5, PEBP1, PRELID1, PARK7, MLLT1, RPL7, EEF1D, TMED9, MT-ATP6, EIF3H, RRBP1, GSTK1, SLC39A1, MEST, CYC1, MT-CO2, NDUFAB1, SMS
Column: media-1.xlsx-Table_S3-Unnamed_5

Genes (199): ENO1, PRELID1, HNRNPH3, TUBA1C, PTMA, MT-ND2, CLDN4, RBM3, RCN2, CALM3, CCT6A, HADHA, MT-ND4, KPNA2, RAN, CLIC1, HNRNPA2B1, CDKN3, DEK, RTN4, ATP5MC3, CCT4, SNRPD1, PSMA4, NUCLEOLIN, SLIRP, BSG, CYCS, PSMA5, GSTP1, BIRC5, CCNA2, SFPQ, OAZ1, TSPAN13, RPN2, KHDRBS1, SRP9, EEF1D, SSNA1, COXFA4, PSMB1, UQCRFS1, MT-ND1, MRFAP1, NUSAP1, TUBB4B, YWHAH, PSMA2, JPT1, CENPF, MT-ND5, TMED9, HNRNPM, SEC11A, MT-CO3, B2M, TMBIM4, PSMD7, PCMT1, EID1, TOMM6, SRSF9, PEBP1, ATP1B3, PARK7, CNIH4, HMGN3, TUBA1B, CYC1, SNRPF, LY6E, HINT1, LDHA, LSM6, TPI1, ATP5IF1, MRPL51, HSP90AA1, GSTO1, LBR, HMGB1, HNRNPR, SRSF2, HNRNPA3, CCNB1, SPINT2, RTRAF, HNRNPD, CACYBP, MT2A, CMTM6, SYNCRIP, TOP2A, HMGN2, PERP, COX8A, DBI, CALM2, MZT2B, NDUFB9, ANP32E, HMMR, LSM5, NDUFC2, RPA3, PDIA6, TMBIM6, NAA38, MT-ATP6, NASP, PTGES3, POMP, PPP1CA, ATP5F1A, PFN1, TCP1, HMGB2, YWHAB, HNRNPA1, CALM1, TK1, PSME2, AHSA1, TROAP, MT-CYB, MT-ND3, HNRNPDL, HNRNPK, SNRPG, H2AZ1, HSPE1, ILF2, YBX1, PEG10, PSMB2, DTYMK, NUCKS1, CFL1, EIF1AX, ARPC2, MDH1, UBE2S, OSTC, PSMB6, MEST, SPCS1, ERH, PSMB3, ACTG1, RAD21, SNRPE, SLC27A2, SLC25A5, PTTG1, SET, PRDX2, APLP2, FBLN1, GGH, CKS1B, CCT5, H3-3B, STMN1, CSRP2, TUBB, CD24, HMGN1, CDC20, PPIA, CENPW, TXNL1, EFEMP1, MESD, ARL6IP1, ANP32B, PTMS, COX6A1, TRMT112, HSP90AB1, SERBP1, COX7A2, POLR2L, LSM4, PYURF, MT-CO1, SNRPB, HSPD1, HSP90B1, CCNB2, CNBP, MT-CO2, SLC25A3, YWHAQ, DYNLL1, TYMS, H2AZ2, CHCHD2, PSMA7
Column: media-1.xlsx-Table_S3-Unnamed_6

Genes (172): CENPK, RPS8, PFN1, ATP5MC1, REM2, CASQ2, TPT1, RPL23A, EEF1A1, DBI, RPL24, UQCR10, RPS15A, RPL27, TZMP1, RPL19, RPLP2, BIRC5, RPL17, PTMA, RPL13, HMGB2, SPMAP2, STMN1, HMGN2, RPS16, RPL34, RPL18A, ATP5PD, SPC25, RPL10A, RPS24, CDK1, FBXW10, UBB, ATP5ME, RPL11, RPSA, RPS14, NDUFB2, RPS18, RPS26, NACA, SERF2, SNRPG, RPL14, RPS4X, RPS21, HINT1, FAU, SNTN, LDHB, ACTB, RPS27, RPS7, MIF, ATP5MJ, TIGIT, TUBA1B, NUSAP1, SLIRP, SNRPE, COX7C, GAPDH, UQCRQ, TMEM253, RPL31, RPS25, CDKN3, S100A11, CBY2, RPS20, RPL27A, DERPC, RPS17, RPS3A, LSM3, EIF3CL, TMA7, CALM2, PHLDA2, RPL12, RPS15, RPL6, RPLP1, UBA52, RPL8, RPL41, SPP1, RPL7A, RPS5, GSTP1, COXFA4, SNRPD2, RPS23, PBK, RPL32, RPS29, CBR3, RPS10, C6orf58, RPS11, RPL21, RPL23, ATP5IF1, SNRPD1, RPL7, RPL18, MT2A, RPL28, RPL29, EEF1G, RPLP0, PRDX2, RPS3, AKR1D1, RPL37, CATSPER3, ATP5MC2, RPL13A, RPL38, FKBP3, ATP5F1E, RPL3, RPS2, UBE2C, RPL35A, PAGE4, ATP5MF, RPL36AL, PCNA, RPL36A, RPL22, XAGE3, H3-3A, ATP5PO, RPS9, ATP5MG, RPL26, MAD2L1, RPS28, RPL39, HSPE1, RPL10, RPS19, CENPN, RPL36, S100A10, POLR2L, HMGB1, RAD51AP1, RPL15, TMSB10, VGLL1, RACK1, RPL30, MYB, RPS27A, RPL9, RPL35, RPS13, GSTO1, FTH1, PTTG1, RPL37A, LGALS7B, TUBB, RPL5, RPS12, RPS6, BEX3, UQCRB
Column: media-1.xlsx-Table_S3-Unnamed_7

Genes (199): TOMM6, CCNA2, RPS9, RPS3A, HMGN2, YBX1, CENPN, RPS10, LSM4, TRMT112, ENO1, HMGB1, ATP5IF1, RPL26, RPS18, TXN, SNRPC, RPL27A, RPS4Y1, GSTP1, CACYBP, CDC20, NACA, RPS27, RPL21, RPL35, RPS14, RPL5, TK1, EIF3E, PSMB3, RPL6, SLC25A5, CDK1, TUBB, RPL17, ATP5F1E, EEF1G, RPLP0, RPL13A, UBA52, RPS29, RPLP1, YWHAQ, UQCRB, LDHA, LDHB, SNRPB, ACTB, RPSA, RPL9, RPL36AL, UBB, RPL28, CCNB2, FTH1, RPS16, RPL18A, RPL23, RACK1, LSM5, POLR2L, NDUFS5, CALM2, HMGA1, MT2A, RPL19, RPS28, ATP5MC3, RPS24, BIRC5, PRELID1, RPS15, EIF3K, PSMA4, GAPDH, RPS3, RPS2, UQCRH, RPL15, RBX1, SNRPE, CALM1, PRDX2, FAU, COX8A, DBI, PA2G4, RPL24, MAD2L1, NPM1, HNRNPA1, RPS26, ERH, TMSB10, TUBB4B, UQCRQ, HMGN1, RPS27A, RPL41, NDUFB2, TUBA1C, PTTG1, RPS7, HINT1, RPS6, RPL7, NDUFA11, COXFA4, SNRPD1, TAGLN2, RPL13, RPS5, RPS12, RPL34, SRP9, LSM3, NME2, SRSF3, PFN1, EEF1D, EEF1B2, RPA3, PSMA7, HMGB2, SNRPG, MRPL51, RPL29, UBE2C, ATP5ME, CKS1B, DYNLL1, RPL8, NUSAP1, RPL30, RANBP1, RPS19, CCNB1, RPL31, GSTO1, RPS15A, CENPW, TMA7, PTMA, RPL36, RPL32, RPL14, H3-3A, RPLP2, RPL27, RPL22, UBE2T, RPL10A, NME1, RPL23A, PAGE4, H2AZ1, RPS13, CKS2, RPL7A, RPL36A, PTGES3, RPS20, PCLAF, YWHAH, RPS23, RPL3, UQCR10, ANAPC11, ATP5MG, TUBA1B, RPS8, RAN, RPL35A, CHCHD2, SLIRP, RPL37A, TOMM7, TYMS, ATP5MF, ATP5PO, GGCT, PPIA, ATP5MC2, RPS25, PKM, SNRPD2, PRDX1, RPS4X, STMN1, RPL11, RPL10, RPS17, PCNA, SNRPF, DUT, RPL12, TPI1, HSPE1
Column: media-1.xlsx-Table_S3-Unnamed_8

Genes (195): TIMP3, CD63, RPS23, APLP2, RPS9, TSC22D1, DSP, FOS, EIF3L, CCNL1, EIF3H, KTN1, RPL7, BTG1, YBX3, PABPC1, HSP90B1, SPINT2, LRPAP1, AHNAK, RPL21, RPN2, SLC25A6, PDLIM1, RSL1D1, ISM2, CD164, RPS13, RPL27A, ECH1, SLC25A3, NPM1, FHL2, NAP1L1, TMED9, TMEM59, FTL, EEF1A1, RPS19, ARLN, IER2, LIMA1, EIF1, ITM2B, EML4, RPL35A, MT-ATP6, EIF4A2, GATA3, TAF1D, PEG3, MT-ND3, IMPDH2, RPS3, NACA, RPLP0, TPM1, ACTG1, NR2F2, EGR1, JUN, PTTG1IP, TOMM20, RPS18, RPL18, EEF1D, PDIA6, CLDN3, RPS27A, KRT19, RACK1, GBP1, RPS8, BSG, KLF6, COMMD6, MT-ND1, SARAF, CPVL, FOSB, SEPTIN7, ATP6V0E1, PERP, IGBP1, RPS7, SIGLEC6, FBLN1, GRN, RPL17, NEK6, PRDX6, CLDN4, CSF2RA, LY6E, EGFR, N4BP2L2, EEF1G, RPS16, RPL13A, OSTC, MT-CO2, PNRC1, RPL4, RPL18A, BTF3, RTN4, PHACTR2, CTSL, RPL32, SLC2A3, COXFA4, FOLR1, PLAAT3, RPL10, CCNI, RPSA, RPL5, TECR, APP, RPL9, LEPROT, RPL12, RPL23A, KRT8, RPL3, NPC2, KRT23, RPS28, RPL11, RPS2, DDOST, IFI6, S100A10, CALD1, MT-CYB, MT-CO1, RPL7A, SERPINF1, MAGED2, PDIA3, RPL26, B2M, MT-ND4, SNX3, P4HB, ANXA2, RPS17, MT-CO3, HTRA1, PSAP, EIF3E, ANXA1, FTH1, RPS3A, XAGE2, RPS15A, SRSF5, SPINT1, NOP53, RPL29, EEF1B2, RPL19, RPL8, GCSH, RPS4X, GPX3, RPS15, RPS24, MEST, EEF2, RPS5, CTSV, RPL10A, TOMM7, TMBIM6, ATF3, RPS12, CIRBP, EEA1, HNRNPA1, RPS14, CD99, ZFP36L1, PEBP1, RPL14, RPL30, RPL13, SLC16A1, MT-ND2, OLR1, RPL15, RPS6, BEX3, GNG10, BCAM
Column: media-1.xlsx-Table_S3-Unnamed_9

Genes (194): MIDN, TUT7, ARG2, GSTA3, MT-CYB, KMT2C, ZFAND6, CEBPA, ZNF292, DDX5, SERINC5, TCAF1, TACC2, TBX3, SEMA6A, CDKN1C, SECISBP2L, BTG3, DACT2, ERVFRD-1, SLC1A2, CYP11A1, UTRN, DAB2, KRT23, SLC49A4, SLC22A11, HERPUD1, RAB11A, SLC2A1, TOP1, ARID5B, IDS, HEXIM1, SERPINE1, MAFF, SIAH2, SLC13A4, NECTIN4, ARL4A, BACE2, EPHB4, GRN, MT-ATP6, HSD17B1, KIAA0040, VAV3, MYO10, GSE1, HLA-E, S100P, EZR, PIM3, SIN3B, PEG3, MAFK, GOLGA4, MAN1A2, GREM2, SIAH1, PHLDA2, CSNK1A1, UBE2B, EIF4G2, DHRS9, MAP1LC3B, CSF3R, MAP1LC3A, CGA, CRYBG1, CPEB4, NECTIN3, SLC3A2, AP2A1, TCF25, MT-CO2, BASP1, RBM39, BZW2, NUPR1, ARHGAP18, PGF, H3-3B, HDAC5, TAX1BP1, AKAP9, ARHGAP24, ERVW-1, CD63, NUCB2, NFE2L3, RAI14, CDYL, TOX4, FAR2, CYP19A1, APLP2, HSPB8, ATP6V0C, MT-ND1, RAB9A, SLC19A1, GDF15, LGALS16, SLC52A1, ATP6V1G1, PIK3C2A, CLIP1, MT-ND2, KCNN4, TMEM40, DNAJB9, EIF1, FAM13A, PAPOLA, ESRRG, B3GNT5, MT-ND3, RYBP, SQSTM1, RNASEK, SGK1, SERP1, MT-ND5, CPM, BRAF, NRBF2, TINCR, APP, ERC1, OVOL1, KDM5B, SLC16A3, WSB1, RBM47, RASA1, OTUB2, DHX36, HSPA5, CCNDBP1, NFYB, CEBPB, MT-CO1, COBLL1, HSPB1, KMO, PAIP2, GNAS, RAP1B, FAM184A, ATXN7, TFRC, RRBP1, SLC19A2, AAK1, ST3GAL4, ABHD5, PRKCZ, ATG9B, LYPD3, MT-CO3, ZNF703, ATP10D, RHOBTB1, MUC15, SERPINB2, TPM4, EPS8L1, GADD45G, PRRC2C, ARID3A, SPAG9, NUFIP2, BTG1, SLC43A2, INSL4, NFKBIA, SLC40A1, ANXA1, PDCD4, CMAS, GATA3, GABARAPL1, FDX1, SLC26A2, APMAP, EPAS1, BCORL1, MT-ND4, MLLT1, RBMS1, SLC38A9, CD55, PDLIM2
Column: media-1.xlsx-Table_S3-Unnamed_10

Genes (176): PTMA, RGCC, SPRED1, ATP1B1, CCL3L1, RPL32, RPS3, SET, RPS27, MAF, IGSF10, MNDA, PLA2G2A, AMFR, RPL18A, TMIGD3, HLA-B, COXFA4L3, FCER1G, LRRC39, ALOX5AP, NCF4, IAH1, HNRNPH1, SCN9A, RPS24, FTL, CYTH4, RPLP1, GMFG, LUM, S100A9, EGFL7, LRRC75A, CD36, C2, RNASE6, FANCD2, MAFB, GPR34, LYZ, C1QB, LAIR1, PHKG1, C1QC, PAQR7, C1orf56, GPNMB, RENBP, MS4A7, SPC24, IGF1, ACTB, MSR1, RPL14, CCL4, CD37, PTGDS, CD74, C3AR1, FCGRT, SYNC, SPI1, CTNNB1, NUCLEOLIN, APLP2, PLEK, ABCB1, MARCKS, FCGR1A, CELF2, PLTP, SPP1, HAVCR2, F13A1, PMP22, C1QA, RNASE1, CYBB, ZEB2, VSIG4, RPL37, CD163, BMP2K, TLR4, DLK1, TMSB4X, LY96, CD52, FGD2, B2M, LPAR6, RPS12, FAM20A, CD4, NNMT, LYVE1, S100A1, HBG2, SH3BGRL, IFI6, SRGN, STAB1, LAPTM5, CCL4L2, GYPC, CD14, CCL2, EEF1A1, LST1, CD68, SLCO2B1, B4GALT1, CD5L, RPL41, CD53, HSP90AB1, PEG10, MS4A6A, HLA-DRA, EGFL6, HPGDS, SLC9A9, IFI16, CENPF, HLA-A, PLA2G7, IGSF6, ITGB2, CD84, CDC42SE1, A2M, RPS29, CCL3, HBA2, PTPRC, MARCHF1, RPL11, SIGLEC1, TREM2, AREG, APOE, EIF5A, HGF, MILR1, HCST, GIMAP4, MRC1, RPS21, NCKAP1L, ARHGEF26, AIF1, VIM, TYROBP, PAGE4, RPL31, OTOA, RASGEF1B, FABP5, OTULINL, MEF2C, FOLR2, TMEM273, CXCL14, CD28, CTSS, ALDH1A1, LILRB3, AP1S2, MS4A4A, LRP2, LILRB5, MTA2, RASSF4, TUBA1A, LCP2
Column: media-1.xlsx-Table_S3-Unnamed_11

Genes (190): SSBP3, ZNF83, MYORG, UTRN, MDM4, PGAP1, RASA1, FBN1, MT-ND2, CLIP1, ADAMTSL4, CDCA7, ARID1B, FOXO4, TBL1X, ZFP36L1, FAM120A, MME, SLC26A2, UBE2H, FSTL1, TAF1D, CMYA5, MET, PEG10, KDM5B, DLG5, EGFR, ARGLU1, BRWD1, FRMD4A, CD46, APP, YAP1, GPBP1, SEC31A, NR2F2, TUT4, SLC60A2, DDB1, CRYBG1, LRP1, FOS, NCOA3, LAMB1, ARHGAP23, SLC22A11, RSRP1, MYOF, TLE4, FOXP1, FOSB, DSC2, TRIM56, DLG1, SYNE2, BRD4, GRAMD2A, PDE4DIP, SMARCA2, CLTC, HNRNPU, APLP2, ADAMTS6, FAM184A, NHLRC3, BCAM, ANKH, CEMIP2, TGM2, DSC3, TIMP3, AAK1, EML4, ASH1L, ZNF518A, AHNAK, LRP5, IL6ST, DAG1, COLEC12, SON, SFPQ, SF1, LUC7L3, KTN1, ACSS1, ITIH5, SYT7, CTSL, IDH1, DSP, TRIM33, TMT1A, PNN, SIGLEC6, CUX1, ARID3A, ORMDL1, GNAS, ADGRG1, FBN2, NUFIP2, MT-ND6, ITGB4, MT-CO2, LAMA5, CDH1, SLC40A1, NIBAN2, POLR2J3, RBM39, MT-CO3, CTSC, MT-ND4L, PSAP, TMEM245, SEMA6A, NRP2, USP25, IGF2, CCNL1, F5, PNISR, CTNND1, QKI, DDX17, TCAF1, DOCK8, AGL, PTPN14, EGR1, HOOK2, AKAP9, USP53, MMP14, MT-ND1, MYH10, ECHDC2, PEG3, MBNL3, GRHL1, CRIM1, TFDP2, GOLGB1, SRSF5, TFRC, NKTR, DNMT1, NFE2L3, TMEM150C, CDK6, MSI2, CDKN1C, CSF3R, RRBP1, MT-CYB, SLC1A3, SRRM2, GLG1, MT-ND5, TENM3, RBM47, N4BP2L2, NF1, ANK3, RERE, JUN, MT-CO1, KANK1, OLR1, ITGB5, DYNLL2, LAMC1, MT-ATP6, GTF2I, JUND, MT-ND4, LGR5, WSB1, MT-ND3, AFF4, NFAT5, FUS, SLC43A2, MPHOSPH8, ITGA6, RICTOR, PBX1, TRA2A
Column: media-1.xlsx-Table_S3-Unnamed_12

Paper: PMC11275976 (part 2 of 4)
